Paper: PMC12147185
Source: Rummagene, which extracts columns of genes from supplementary tables. Genes are given as human symbols even where the study used another organism, and not in the table's order.

Column: mmc3.xlsx-Sheet_1-SuppTableS6
Genes (810): ABHD10, ABHD11, ABL2, ABLIM3, ABRACL, ABTB2, ACAD9, ACADS, ACADSB, ACAP1, ACKR3, ACOT7, ACOX2, ACP4, ACSF2, ACSL5, ACSS2, ACTN2, ADAM15, ADAM17, ADAM23, ADAMTS12, ADAMTS14, ADCY7, ADRA1B, ADTRP, AFAP1L2, AFDN, AGFG2, AHR, AIG1, AIM2, AK3, AKR7A2, ALAD, ALCAM, ALDH5A1, ALPK3, ALS2CL, AMER1, AMIGO2, ANK2, ANK3, ANKRD11, ANKRD34C, ANO6, ANOS1, ANTKMT, ANXA11, ANXA6, AOC2, AOC3, AP1S1, AP2M1, APBB1, APOL3, ARHGAP32, ARHGAP36, ARHGAP4, ARID3B, ARNT2, ARSG, ASAP2, ASIC1, ASS1, ATF7IP, ATOSA, ATP10A, ATP13A2, ATP2B1, ATP9A, ATXN10, AUTS2, B2M, B3GALT1, B4GAT1, BACE2, BCAR3, BCL11A, BEND3, BEX3, BHLHE41, BLVRB, BMF, BMPR2, BST2, BTN2A2, C12orf42, C13orf46, C14orf132, C1GALT1, C1QL1, C1orf115, C3, C6orf141, CA10, CACNA2D4, CADPS, CALB1, CALM3, CALN1, CALU, CAMK1G, CAMK2B, CAMK2N2, CAP2, CAPN1, CAPN12, CAPN5, CAPNS1, CARD19, CARD9, CASP4, CASP9, CBL, CCDC149, CCDC190, CCDC69, CCDC93, CCND2, CD101, CD180, CD274, CD2AP, CD63, CD82, CD99L2, CDH2, CDH24, CDHR5, CDK17, CDK6, CDK8, CDKN2C, CEBPG, CELF2, CEP131, CHCHD5, CHD1, CHD7, CHRD, CIT, CLEC2B, CLGN, CLIP4, CLSTN2, CLU, CMIP, CMTM7, CNTNAP3B, COBL, COL15A1, COL1A2, COL3A1, COL4A5, COL5A2, COLGALT2, COMT, COPRS, COPS7A, CORO2B, CPNE3, CPT1A, CPXM2, CRAT, CREB3L2, CREM, CRHBP, CROT, CRYL1, CSAD, CST3, CSTPP1, CTDSPL, CTNNBIP1, CTXN1, CX3CL1, CYP27C1, CYP2J2, CYP2R1, CYP4F3, CYRIA, CYTH3, DAP, DBNDD1, DCAKD, DDI2, DDX60L, DECR1, DEF6, DENND5B, DGAT2, DGCR6L, DHRS1, DLG3, DNAH17, DNAJC22, DNAJC30, DNM1, DNTTIP1, DOK3, DOK6, DPP4, DRP2, DSP, DTX3, DUOX1, DYRK2, ECH1, ECHS1, ECI2, ECM1, ECSCR, EFNB2, EFNB3, EGFL7, EGFR, EGLN3, EIF6, ELK3, ENTREP2, EPB41L1, EPHA4, EPHB2, EPHB3, ETFB, ETFDH, ETS1, EXOG, EXPH5, EXT1, F2RL1, FABP4, FAH, FAM110B, FAM241B, FAM24B, FAM78B, FASTKD1, FAXDC2, FBN2, FBXL16, FBXW4, FCSK, FGD5, FGF11, FKBP1A, FLNC, FLOT2, FLVCR2, FMNL3, FNDC3B, FRMD3, FRMD5, FRMD6, FRY, FSD1L, FYN, FZD1, GAB3, GAD1, GALNT15, GALNT5, GAREM2, GARIN1A, GATA6, GBP2, GDAP1, GFI1, GGT7, GJB2, GLRX, GLS, GLUL, GMDS, GMPR, GNG11, GNG4, GPM6A, GPR141, GPR153, GPRC5B, GPRIN1, GPX4, GRB10, GRPR, GRTP1, GSDMB, GSN, GSTM1, GSTM3, GULP1, GXYLT1, H1-2, H2BC12, H2BC21, H6PD, HAGHL, HAS3, HDHD2, HEG1, HELB, HIVEP1, HLA-A, HLA-C, HMCES, HMCN2, HMG20B, HMOX1, HOMER2, HOXC13, HPCAL1, HPSE, HR, HS3ST3B1, HSPA13, HSPA1B, HTR7, HTRA3, ICE1, IDNK, IFI16, IFI35, IFIT3, IFIT5, IFITM1, IFITM2, IFT122, IFT81, IGF1R, IGF2BP1, IGFBP2, IGIP, IKZF3, IL16, IL2RB, IL36B, ILDR2, ITGA2, ITGB4, JADE3, JAG1, JARID2, KAZN, KBTBD8, KCNK10, KCNK6, KCNMB1, KCNQ5, KCTD9, KDELR3, KIF17, KIF21A, KIF5C, KLF12, KLF7, LAMA5, LANCL3, LATS2, LDOC1, LEMD3, LGMN, LIFR, LIMD2, LMAN1, LOC124900276, LOC124905331, LONRF2, LRP12, LRP4, LRRC55, LRRK2, LRRN4CL, MAD1L1, MAF, MAN2B2, MAP1A, MAP3K1, MAP3K21, MAP3K6, MAPK11, MAPK3, MAPK8, MARCHF1, MARCHF3, MARCHF4, MARCKSL1, MARK1, MATCAP1, MB21D2, MCF2L, MCOLN3, MCTP2, MDK, MED13L, MEX3A, MFAP3L, MFNG, MFSD6, MGLL, MIMS2, MITF, MMP13, MMP16, MMP24OS, MORC4, MORN2, MOSMO, MOV10, MPG, MPP4, MPZL2, MRTFA, MT1E, MT2A, MUC16, MVP, MX1, MXRA7, MYC, MYCT1, MYEOV, MYO10, MYO5B, N4BP2L1, NAGA, NAP1L5, NCDN, NCF2, NDN, NDNF, NDUFA7, NECTIN3, NECTIN4, NEDD4L, NEFL, NET1, NHERF2, NHSL2, NINJ1, NIPAL1, NIPAL2, NIPSNAP1, NKX6-1, NLGN4X, NMNAT2, NOVA1, NOX4, NPIPB9, NQO2, NRG2, NRIP1, NRIP3, NRROS, NTN1, NTNG1, NUAK1, NUDT14, OAS2, OAS3, OCIAD2, ODAD2, OLFML2A, OLFML3, OSCAR, PAGE1, PALM2AKAP2, PARD6G, PAWR, PAX6, PCBD1, PCBP4, PCDH1, PCDH15, PCED1B, PCID2, PCLO, PCOLCE, PCOLCE2, PDE1C, PDE2A, PDK3, PDP1, PDZRN3, PEBP1, PECAM1, PFN2, PGAP3, PIANP, PIK3CG, PIN1, PITX1, PIWIL2, PKP2, PLAAT4, PLCL1, PLEKHA8, PLEKHF1, PLEKHG4, PLEKHG4B, PLEKHO1, PLK3, PLPP4, PMM1, PNPLA2, POLR2L, POLR3GL, POU2F2, PPARG, PPARGC1B, PPDPF, PPP1R7, PRDM1, PRDM8, PRDX2, PRDX5, PRICKLE1, PRICKLE3, PRKCH, PROSER2, PRR16, PRRG4, PRRT2, PRTG, PSME1, PTGFR, PTPN22, PTPRG, PVR, PWWP3B, PXDC1, QRICH2, QSOX1, RAB11FIP1, RAB13, RAB1B, RAB26, RAB3IL1, RAG1, RALA, RAPGEF1, RAPGEF5, RASA1, RASAL2, RASGRP1, RBAK, RBKS, RBM44, RGMA, RGMB, RHBDF1, RHOJ, RIN1, RMND5A, RNASEH2B, RNF130, RNF150, RNF157, RNF19A, RNF43, ROCK2, ROGDI, RORA, RPE65, RPS6KA3, RRAGD, RTN1, RUNX1, RUNX3, RYR2, S100A13, S100A16, S100A6, S1PR1, S1PR4, SACS, SALL4, SAMD4A, SAMD9L, SAT1, SBNO1, SBSN, SCARA3, SCN5A, SCRN2, SDC3, SDK1, SEC14L2, SEMA3A, SEMA6B, SERPINB7, SERPINF1, SESN2, SESN3, SFN, SFRP1, SGCD, SGCG, SGMS1, SGMS2, SGSH, SH2B3, SH3BGRL, SH3BP5, SH3GLB2, SH3RF2, SHC1, SHKBP1, SHPK, SHROOM2, SIPA1, SIPA1L1, SLAIN1, SLAMF7, SLC16A9, SLC23A3, SLC25A1, SLC25A20, SLC30A1, SLC35F2, SLC44A5, SLC4A11, SLC5A3, SLC7A6, SLIT3, SLITRK4, SLITRK6, SMC1B, SMIM13, SMIM3, SMIM38, SMKR1, SMPD1, SMYD3, SNAPC1, SNAPIN, SNCAIP, SNORC, SNTB1, SNX18, SNX21, SOCS5, SPAG16, SPATA20, SPEN, SPHK1, SPOCK1, SPTB, SPTBN2, SPTLC3, SQOR, SRA1, SRGN, SRP14, SSBP2, ST6GAL2, STAG2, STEAP2, STMN3, STRADB, STXBP2, STXBP6, SULF2, SUSD4, SV2A, SYCE1, SYNE1, SYNGR1, SYT14, SYT17, TAB3, TAF4B, TAGLN3, TANC2, TAPBPL, TAS2R5, TBC1D4, TBC1D8, TBX2, TBXAS1, TCEAL3, TCEAL4, TCEAL9, TENM2, TET3, TEX19, TEX2, TFRC, TGFBR1, TLE5, TM4SF1, TMCC1, TMEM170A, TMEM219, TMEM220, TMEM38B, TMEM47, TMEM71, TMEM98, TMOD4, TMPRSS2, TMPRSS3, TNFRSF19, TNFSF15, TNIK, TNR, TNS3, TOR1B, TP53I3, TPGS2, TRA, TRABD2A, TRAK1, TRANK1, TREM1, TRERF1, TRIM22, TRIM25, TRIO, TRPM4, TRPS1, TRPV2, TRPV3, TSC22D4, TSLIG3C, TSPAN9, TTN, TUBGCP2, TXLNB, UBA7, UBASH3B, UBE2L6, UBE3A, ULK2, USF1, USP11, USP15, USP18, USP25, USP31, UTP25, VDR, VEGFC, VEPH1, VPS28, WASF1, WASF3, WBP2, WDFY2, WIPF1, WRN, WSCD1, WWC2, XIRP2, XKR6, YOD1, YPEL2, YPEL3, ZBED4, ZBTB39, ZC3H12B, ZCCHC24, ZDHHC11, ZDHHC13, ZEB2, ZFC3H1, ZFHX3, ZFPM2, ZFTA, ZMYND15, ZNF136, ZNF138, ZNF14, ZNF182, ZNF260, ZNF268, ZNF273, ZNF331, ZNF383, ZNF417, ZNF418, ZNF420, ZNF426, ZNF440, ZNF443, ZNF493, ZNF506, ZNF514, ZNF528, ZNF529, ZNF559, ZNF560, ZNF566, ZNF585A, ZNF606, ZNF616, ZNF618, ZNF670, ZNF675, ZNF680, ZNF699, ZNF749, ZNF799, ZNF813, ZNF845, ZNF875, ZNF891, ZNF91, ZNF92, ZSWIM5

Column: mmc4.xlsx-Sheet_1-SuppTableS7
Genes (712): ABCB9, ABCD3, ABHD13, ABI1, ABRACL, ABTB2, ABTB3, ACE, ACSM5, ACYP2, ADAM12, ADAM8, ADAM9, ADAMTSL2, ADGRL2, ADORA1, ADPRHL1, AFDN, AGPAT5, AGRN, AHCYL1, AIFM2, AIG1, AK5, AKAP12, AKAP13, AKAP9, AKR1B1, ALDH2, ALPK2, AMOTL1, ANKRD12, ANKRD29, ANKRD35, ANPEP, ANTKMT, APC, APH1A, APOC1, APOE, APOL1, ARFGEF2, ARFGEF3, ARHGAP22, ARHGDIB, ARHGEF17, ARHGEF40, ARID3A, ARL5B, ARSI, ASAP1, ASAP2, ASAP3, ASXL2, ASXL3, ATF7IP, ATG16L2, ATP11B, ATP13A3, ATP2B4, ATP7A, B3GNT2, B4GALNT1, BBIP1, BCAM, BCL7C, BDNF, BEGAIN, BEND7, BEX1, BLVRB, BMAL1, BMP5, BMP7, BNC1, BPI, BRINP2, BTBD6, BTN3A2, C10orf90, C11orf87, C13orf46, C1orf122, C2orf66, C5AR1, C7, CACNA1A, CADM2, CALB2, CALU, CAMK1D, CAMK2A, CAMTA2, CAPG, CARD8, CBL, CCDC198, CCDC47, CCDC50, CCDC74A, CCDC78, CCDC85B, CCL26, CD22, CD33, CD58, CDC14B, CDC42SE2, CDC50A, CDC73, CDCA2, CDH11, CDH18, CDH4, CDKL5, CELF2, CEP41, CES4A, CHTF18, CIB2, CLCC1, CLCN7, CLDN11, CMTM4, COL12A1, COL13A1, COL27A1, COL3A1, COL4A5, COL4A6, COLEC10, CPEB4, CPNE7, CPPED1, CRABP2, CRIP2, CSDE1, CSGALNACT1, CTF1, CTTNBP2, CUBN, CUL4A, CXCL12, CYB5A, CYB5R2, CYP26B1, DAB2IP, DALRD3, DBN1, DCAF11, DDO, DENND2C, DENND4A, DGLUCY, DIP2B, DIRAS3, DIS3, DLGAP1, DMAC1, DNAH5, DNAJC15, DOCK5, DOCK7, DOCK9, DPP4, DPY19L1, DPYSL4, DRD1, DTX4, DYNLT3, EDA2R, EEA1, EFNB1, EGFR, ELAPOR1, ELAPOR2, EME2, EMILIN1, EMP2, ENOSF1, EPB41, EPB41L4B, EPG5, EPHB2, EPHB4, EPS8, ESR2, ETS1, ETS2, EXTL3, F2R, FABP5, FAH, FAM107B, FAM133B, FAM186A, FAM219A, FAP, FBXL16, FBXL3, FBXL7, FBXO17, FCHO2, FHAD1, FHL3, FLNB, FLVCR2, FOXF1, FST, FZD1, FZD3, FZD7, G0S2, GABRA1, GABRB1, GADD45A, GALNT1, GALNT12, GALNT2, GAS6, GDAP1, GDNF, GFAP, GINS4, GLI1, GNA13, GOLGA7, GPR153, GPR158, GPR174, GPR180, GPRIN3, GPSM2, GRAMD1B, GRAMD2B, GRB10, GRIA3, GRK5, GTF3C6, GYPC, HAGHL, HAS1, HAS3, HAUS7, HCFC1R1, HDAC11, HELZ, HEY1, HIC1, HIP1, HIPK1, HIPK2, HLA-DRB1, HLA-DRB5, HMGN3, HOMER1, HOMER2, HOOK3, HOXB6, HOXC10, HOXC11, HS2ST1, HS3ST3B1, HS6ST1, HYCC1, IBTK, IDE, IDH1, IFI44L, IFITM2, IFT140, IFT27, IGF1, IGFBP5, IL15RA, IL1R1, IL27RA, IL6, IL6ST, INSC, INSYN2B, INTS10, IQCK, ISL1, ISLR, ITGA2, ITGA7, ITGA8, ITGAV, ITGB1, ITM2A, ITPRID2, JAG1, JAK1, JAKMIP2, JUN, KALRN, KAT2A, KAT6A, KAZN, KCNB1, KCNG1, KCNJ6, KCNN4, KCTD1, KCTD12, KCTD9, KIAA1755, KIRREL3, KITLG, KLF5, KLF8, KLHDC7A, KLHL14, KLHL29, KLHL4, KLHL5, KRR1, KY, KYNU, LGALS8, LGMN, LHFPL2, LHX6, LMBRD2, LMNA, LMO3, LMO7, LOC102724250, LRATD1, LRIG3, LRMDA, LRP4, LRP8, LRRC14, LRRC15, LRRC28, LRRC8C, LRRFIP1, LSP1, LTBP1, LUZP1, MAGI3, MALT1, MAN1A1, MAN1A2, MAP1B, MAP2, MAP7D3, MAPK10, MAPKAPK3, MARVELD1, MAT2A, MBNL2, MCRIP1, MDGA1, MDM2, MEF2C, MEPCE, METRN, MGAT4A, MID1IP1, MIDEAS, MISP3, MKLN1, MOXD1, MPDZ, MRAS, MREG, MRPL55, MSC, MT-ND3, MTRF1L, MXRA8, MYCBP2, MYO15B, MYO1D, MYOF, NAT14, NAV2, NBPF1, NBPF8, NCAM2, NCBP2AS2, NDFIP2, NECTIN1, NEDD9, NEGR1, NETO1, NETO2, NGFR, NHERF2, NHS, NHSL2, NIPA1, NIPAL3, NIPBL, NIPSNAP1, NKX6-1, NLRC5, NME3, NNMT, NPAS2, NPAS3, NR0B1, NR3C2, NR4A2, NRG1, NRIP3, NSMCE1, NUAK1, NUBP2, OAS1, ODAD3, OLFML2B, OLFML3, OPHN1, OR2M4, OSBPL8, OTULIN, PACS2, PALMD, PANX1, PAPPA2, PCDH7, PCSK1, PCYT1B, PDE10A, PDE3A, PDE3B, PDE4B, PDK3, PDLIM1, PDZD8, PERP, PGM2L1, PHF20L1, PHLDB2, PI15, PICK1, PIGQ, PIK3AP1, PITX2, PKDCC, PKIA, PKP2, PLAU, PLCB4, PLCH1, PLEK2, PLEKHB1, PLPP1, PLXNA4, PODNL1, POU2F1, PPM1H, PPOX, PPP1R37, PPP2R1B, PPP2R2A, PPP2R3C, PREPL, PRKAA1, PROX1, PRR16, PRR33, PRR7, PRRG1, PRSS23, PRSS3, PSD4, PTGR1, PTPRZ1, PXDN, QTRT1, RAB11FIP1, RAB17, RAB30, RAB38, RAB3B, RAD51B, RAP1A, RAPGEF1, RAPGEFL1, RARB, RARG, RBM24, RBM26, RBM33, RBM47, RCAN3, RCBTB2, RDH5, RDX, RGS17, RGS3, RGS9, RHBDF1, RHOJ, RHOT2, RHOV, RICTOR, RITA1, RNF125, RNF135, RNF150, ROCK2, RSRC2, RTN4RL2, S100A1, S100A10, S1PR1, SALL2, SAMD1, SAMD11, SCML1, SCN2A, SCN3A, SDC3, SEC22B, SEMA3A, SEMA3D, SEMA6B, SEMA6D, SEMA7A, SERPINA1, SERPINE1, SERPINF1, SERPINH1, SH2B3, SH2D6, SH3BP4, SH3PXD2A, SH3PXD2B, SH3RF3, SH3TC2, SHISAL1, SHROOM2, SHROOM3, SHROOM4, SIGLEC15, SIK2, SIK3, SIPA1, SLC12A2, SLC12A8, SLC12A9, SLC16A2, SLC1A1, SLC20A1, SLC22A17, SLC24A2, SLC25A23, SLC25A27, SLC26A4, SLC27A1, SLC2A4RG, SLC30A7, SLC33A2, SLC35D2, SLC38A1, SLC4A3, SLC4A7, SLC71A1, SLC7A11, SLC7A5, SLC8A1, SLITRK6, SLX4IP, SMAD3, SMOC1, SMOX, SNCA, SOBP, SOCS1, SOCS3, SORBS1, SORCS2, SOX12, SOX2, SPATA13, SPON1, SPRY2, SRPX2, SSBP4, SSH2, SSX2IP, STK24, STRA6, STX1B, STXBP3, SYNE2, SYTL4, TACR1, TAF13, TAF1C, TAOK1, TBX2, TBX3, TBXAS1, TCN1, TDG, TEAD1, TEAD3, TELO2, TENM3, TFAP2B, TFAP2C, TFEB, TGM2, THBS1, THBS2, THRB, THSD1, TM4SF1, TM9SF2, TMCC2, TMEM108, TMEM156, TMEM181, TMEM200A, TMEM200C, TMEM254, TMEM255A, TMEM35A, TMEM54, TMEM63C, TMEM65, TMEM98, TMTC1, TMTC3, TNC, TNFRSF10B, TNFRSF10C, TNFRSF11A, TNFRSF11B, TNFRSF1B, TNFSF12, TNFSF9, TNKS, TNRC6C, TNS1, TOX, TPBG, TPK1, TPO, TPP2, TRIB2, TRIM33, TRMT61A, TSC2, TSC22D4, TSNARE1, TSPAN13, TSPAN5, TSPOAP1, TTLL7, TUT4, TXNRD1, UBE2H, UBR4, UBR5, UBTD2, UBXN4, UGGT2, ULBP1, ULK3, USP12, USP20, USP34, USP6NL, USP9Y, UST, VASH1, VAV3, VCAN, VGF, VPS35L, VPS9D1, VWA5A, WDFY1, WDR90, WNT10B, WNT9A, WSB1, WWC1, XKR5, XRCC3, YPEL3, ZBTB38, ZBTB42, ZDHHC20, ZFYVE19, ZIC1, ZMYND10, ZNF234, ZNF28, ZNF32, ZNF431, ZNF493, ZNF512, ZNF516, ZNF524, ZNF528, ZNF573, ZNF618, ZNF649, ZNF688, ZNF708, ZNF768, ZNF816, ZNHIT1
